Paper: PMC10565876 (part 3 of 21)
Gene lists read by software from the paper's tables and supplementary files (Rummagene). Names were converted to human gene symbols, whatever the organism studied; row order is not kept.

Column: mmc5.xlsx-CIAO1-PreyGene
Caption: Supplemental Table S5
Genes (1642): AAK1, AARS1, AASDH, AASDHPPT, ABCA12, ABCA13, ABCD3, ABCE1, ABCF1, ABCF2, ABCF3, ABI1, ABLIM1, ACACA, ACACB, ACBD3, ACIN1, ACLY, ACOT1, ACSL3, ACTN1, ACTN3, ACTN4, ADAR, ADD1, ADD3, ADNP, AFDN, AFF4, AFG2A, AFG3L2, AFTPH, AGFG1, AHCTF1, AHCYL1, AHDC1, AHNAK, AHNAK2, AHSA1, AIMP2, AIP, AKAP1, AKAP12, ALDH3A2, ALDOA, ALG13, ALMS1, ALYREF, AMIGO2, AMPD2, ANAPC4, ANKHD1, ANKLE2, ANKRD17, ANKRD28, ANKRD50, ANKRD52, ANKS1A, ANLN, ANO10, ANP32E, ANXA1, ANXA2, AP3B1, AP3D1, APBB1, APC, API5, ARAP3, ARCN1, ARF3, ARFGAP1, ARFGAP2, ARFGAP3, ARFGEF2, ARFIP1, ARFIP2, ARHGAP1, ARHGAP12, ARHGAP29, ARHGDIA, ARHGEF10, ARHGEF16, ARHGEF18, ARID1A, ARID1B, ARID2, ARID3B, ARL6IP5, ARNT, ARPC2, ARPIN, ASAP1, ASCC3, ASNS, ASPSCR1, ATE1, ATG2B, ATG3, ATP5F1B, ATP6V1A, ATP9B, ATXN2, ATXN2L, ATXN3, AUP1, BAG2, BAG3, BAIAP2, BAIAP2L1, BAZ1A, BAZ1B, BAZ2A, BBX, BCAP31, BCAR1, BCAS3, BCCIP, BCL2L2, BCL9, BCL9L, BCLAF1, BIN1, BIRC6, BMP2K, BMS1, BPTF, BRAP, BRCA2, BRD4, BRIP1, BTAF1, BTF3, BTN3A3, BUB1B, BZW1, C2CD4C, CACTIN, CACUL1, CACYBP, CAD, CALD1, CALM3, CAMK4, CAMSAP1, CAMSAP2, CANT1, CAP1, CAPZA1, CAPZA2, CAPZB, CARMIL1, CARMIL2, CARS1, CASP4, CAST, CAVIN1, CBL, CBX3, CCAR1, CCAR2, CCDC124, CCDC174, CCDC22, CCDC25, CCDC43, CCDC47, CCDC50, CCDC6, CCDC85C, CCDC88A, CCDC93, CCNB1, CCNK, CCNT1, CCP110, CCS, CCT2, CCT3, CCT5, CCT6A, CCT8, CCZ1, CD2AP, CD44, CDC16, CDC23, CDC27, CDC37, CDC5L, CDC73, CDCA2, CDCA3, CDK1, CDK11B, CDK12, CDK2, CDK5RAP3, CDKAL1, CDR2L, CDV3, CELF1, CENPC, CENPF, CENPT, CEP170, CEP170B, CEP192, CEP250, CEP43, CEP44, CEP97, CFAP36, CFDP1, CFL1, CHAMP1, CHD1, CHD1L, CHD4, CHD6, CHD7, CHD8, CHERP, CHMP2B, CHMP4B, CHMP5, CHMP7, CHORDC1, CHTF18, CIAO1, CIAO2B, CIAO3, CIAPIN1, CIC, CIP2A, CISD1, CISD2, CIT, CKAP4, CKAP5, CKS1B, CLASP1, CLASP2, CLCC1, CLCN7, CLIC1, CLINT1, CLMN, CLTC, CLTCL1, CMTR1, CNDP2, CNN2, CNN3, CNOT1, CNOT12, COBLL1, COG3, COIL, COL6A5, COMMD8, COPA, COPB1, COPB2, COPG1, COPG2, COPZ1, COPZ2, CORO1B, CORO1C, CPLX1, CPNE3, CPSF3, CPSF6, CPSF7, CRACD, CRK, CRKL, CRNKL1, CROCC, CRYBG3, CSDE1, CSE1L, CSNK1A1, CSRP1, CSTB, CSTF2, CSTF2T, CT83, CTDP1, CTIF, CTNNA1, CTNNBL1, CTNND1, CTPS1, CTTN, CTTNBP2NL, CTU1, CUL4B, CWC15, CWC27, CWF19L1, CWF19L2, CYB5A, CYLD, CYP51A1, DAB2, DARS1, DBN1, DBNL, DCD, DCP1A, DCP1B, DCTN1, DCTN2, DCTN4, DDHD1, DDRGK1, DDX1, DDX10, DDX18, DDX19A, DDX20, DDX21, DDX39A, DDX3X, DDX41, DDX42, DDX43, DDX5, DDX6, DEK, DENND4C, DFFA, DHRS2, DHRS7, DHX15, DHX16, DHX29, DHX30, DHX36, DHX38, DHX8, DHX9, DIAPH1, DIAPH2, DICER1, DIDO1, DIP2A, DIS3L2, DKC1, DLG1, DLG2, DLG5, DLGAP5, DNAAF2, DNAH11, DNAJB1, DNAJC13, DNAJC17, DNAJC7, DNAJC8, DNAJC9, DNM1, DNM1L, DNMBP, DNMT1, DNTTIP2, DOCK7, DOK1, DPH5, DPYSL2, DPYSL3, DPYSL4, DSC1, DSG1, DSG2, DSP, DST, DTX3L, DUS2, DUT, DVL1, DVL2, DVL3, DYNC1H1, DYNC1I2, DYNC1LI1, DYNC1LI2, ECD, EDC3, EDC4, EDF1, EEF1A1, EEF1A2, EEF1B2, EEF1D, EEF1G, EEF2, EEF2K, EFHD2, EFTUD2, EHBP1, EHBP1L1, EHD1, EIF2A, EIF2S1, EIF2S2, EIF3A, EIF3B, EIF3C, EIF3D, EIF3E, EIF3F, EIF3G, EIF3J, EIF3L, EIF3M, EIF4A1, EIF4A2, EIF4B, EIF4E, EIF4ENIF1, EIF4G2, EIF4G3, EIF4H, EIF5, EIF5A, EIF5B, ELF2, ELFN2, ELMO2, ELOA, ELOC, ELOVL5, ELP1, ELP2, ELP3, ELP6, EMD, EML4, EMSY, ENAH, ENO1, ENSA, EP400, EPB41, EPB41L1, EPB41L3, EPHA2, EPPK1, EPRS1, EPS15, EPS15L1, EPS8L2, ERBIN, ERC1, ERCC5, ERCC6L, ERH, ESF1, ESYT1, ETF1, EXOC3, EXOC4, EXOSC10, EYA3, EZR, FAAP20, FAM114A1, FAM114A2, FAM120A, FAM120B, FAM135A, FAM171A1, FAM50A, FAM91A1, FARSA, FARSB, FASN, FBL, FBXL18, FBXO30, FEN1, FERMT2, FHL1, FHOD1, FIP1L1, FKBP3, FKBP4, FLII, FLNA, FLNB, FLNC, FLOT2, FMNL1, FMR1, FNBP4, FNDC3A, FOXK1, FOXK2, FOXM1, FOXN2, FRMD1, FSCN1, FTO, FTSJ3, FUBP1, FUBP3, FUS, FXR1, FXR2, G3BP1, G6PD, GABPA, GAPDH, GAPVD1, GART, GATAD2A, GATAD2B, GBF1, GCN1, GDI2, GEMIN4, GEMIN5, GGA3, GIGYF1, GIGYF2, GIPC1, GLMN, GLRX3, GMPS, GNL2, GOLGA2, GOLGA3, GOLGA5, GORASP2, GPAT4, GPATCH1, GPATCH11, GPATCH4, GPATCH8, GPHN, GPKOW, GPN1, GPRIN1, GSDME, GSE1, GSPT1, GSPT2, GSTM4, GSTO1, GTF2A1, GTF2E1, GTF2E2, GTF2F1, GTF2F2, GTF2I, GTF3C1, GTF3C4, GTF3C5, GYG1, H1-0, H1-2, H1-4, H2AC12, H2BC13, H3C1, H4C1, HAT1, HAUS2, HAUS6, HBS1L, HCFC1, HDAC6, HDGF, HDGFL2, HDLBP, HEATR1, HEATR5B, HEBP1, HECTD3, HEXIM1, HGS, HINT1, HIVEP1, HIVEP2, HK1, HLCS, HLTF, HM13, HMGA1, HMGB1, HMGB3, HMGXB4, HMMR, HMOX2, HNRNPA0, HNRNPA1, HNRNPA2B1, HNRNPA3, HNRNPD, HNRNPDL, HNRNPF, HNRNPH1, HNRNPH3, HNRNPK, HNRNPL, HNRNPM, HNRNPR, HNRNPU, HNRNPUL1, HP1BP3, HS1BP3, HSF1, HSP90AA1, HSP90AB1, HSP90B1, HSPA1A, HSPA4, HSPA5, HSPA8, HSPB1, HSPH1, IBTK, IDH1, IFI16, IFIT3, IFIT5, IFT74, IGBP1, IGF2BP2, IGF2R, IK, ILF3, ILKAP, INF2, INPP5F, INPPL1, INTS12, INTS13, INTS4, IP6K1, IPMK, IPO11, IPO7, IPO9, IRAK1, IRF2BPL, IRS1, IST1, ISY1, ITGB1, ITPRID2, IWS1, JMJD1C, JPT1, JUN, JUNB, JUP, KALRN, KANK2, KARS1, KATNA1, KATNAL1, KATNAL2, KATNB1, KDM3B, KEAP1, KHDC4, KHSRP, KIAA1143, KIAA1217, KIAA1671, KIDINS220, KIF11, KIF13A, KIF13B, KIF14, KIF16B, KIF21A, KIF23, KIF2A, KIF2C, KIF3B, KIF4A, KIF5B, KLC1, KLC2, KMT2A, KNL1, KNOP1, KNSTRN, KNTC1, KPNB1, KPRP, KRABD2, KRT18, KTN1, L3MBTL3, LARP1, LARP4, LARS1, LAS1L, LASP1, LAT2, LBR, LCP1, LDHA, LDHB, LEMD3, LENG8, LGALS1, LIG1, LIG4, LIMA1, LIMCH1, LIMD1, LIN54, LINGO4, LLGL1, LMAN1, LMNA, LPP, LRCH2, LRPPRC, LRRC59, LRRFIP1, LSG1, LSM14B, LUC7L3, LUZP1, LYPLA2, LYZ, LZIC, LZTFL1, M1AP, MACF1, MACO1, MAGEA4, MAGEB2, MAGED2, MAGI1, MAK16, MAP1B, MAP1S, MAP2, MAP3K20, MAP4, MAP4K4, MAP4K5, MAP7D1, MAP7D3, MAPRE1, MAPRE2, MAPT, MARF1, MARK2, MAST2, MASTL, MATR3, MAVS, MB21D2, MBD3, MBOAT7, MCAM, MCCC1, MCIDAS, MCM3, MCM4, MCM6, MDC1, MED1, MEF2D, MEPCE, METTL14, METTL3, MFAP1, MGA, MIA2, MIA3, MICAL2, MICAL3, MICALL1, MIDEAS, MIS18A, MISP, MITF, MKI67, MLH1, MLLT1, MMS19, MNAT1, MOB3A, MOCS2, MPDZ, MPHOSPH10, MPP3, MPP7, MPRIP, MRE11, MRTFB, MSH6, MSN, MSRB3, MSTO1, MTA1, MTA2, MTDH, MTHFD1, MTMR12, MTMR14, MTMR6, MTR, MTUS1, MUC16, MVP, MYCBP2, MYH13, MYH14, MYH4, MYH7B, MYH8, MYH9, MYL6, MYLK, MYO1B, MYO1E, MYO6, MYO9B, N4BP1, N4BP2, NAA10, NACA, NACC1, NAMPT, NANP, NAP1L1, NAP1L4, NARS1, NASP, NAT10, NAV1, NBAS, NBN, NCAPG, NCAPH, NCK1, NCOA6, NCOA7, NCOR1, NCOR2, NDC1, NDRG1, NDRG3, NEB, NECAP1, NEDD1, NEDD8, NEK1, NEK9, NELFA, NELFCD, NELFE, NES, NEXN, NF2, NFAT5, NFATC4, NFKB1, NFKB2, NFKBIE, NFRKB, NHLRC2, NHSL3, NIBAN2, NKRF, NME2, NMT1, NOB1, NOL10, NOL11, NOL6, NOL8, NOL9, NOLC1, NONO, NOP2, NOP56, NOP58, NOSIP, NPAT, NPEPPS, NPLOC4, NPM1, NR2C1, NR2C2, NR3C1, NRBF2, NRBP1, NSF, NSFL1C, NSRP1, NSUN2, NT5DC1, NUCKS1, NUCLEOLIN, NUDC, NUDCD1, NUDCD3, NUDT2, NUDT21, NUDT5, NUFIP2, NUMA1, NUMB, NUMBL, NUP107, NUP133, NUP153, NUP160, NUP214, NUP37, NUP42, NUP50, NUP62, NUP88, NUP98, OCIAD1, ODAD4, OGA, OGFR, OGT, OLA1, OPTN, OR11H4, ORC2, ORC3, OSBPL11, OSBPL8, OSBPL9, OTUD4, OXSR1, PA2G4, PABPC1, PABPC4, PABPN1, PACSIN2, PAF1, PAGE2, PAICS, PAIP1, PAK2, PALD1, PALLD, PALM2AKAP2, PAPOLA, PAPOLB, PARD3, PARG, PARP1, PARP12, PARP4, PASK, PATJ, PATL1, PBK, PC, PCBP1, PCBP2, PCCA, PCF11, PCM1, PCMT1, PCNP, PCNT, PDAP1, PDCD5, PDCD6IP, PDCL, PDIA3, PDIA6, PDLIM1, PDLIM4, PDLIM5, PDLIM7, PDS5A, PDZRN3, PEA15, PEAK1, PEPD, PES1, PEX14, PEX5, PFAS, PFDN2, PFKFB2, PFKM, PFKP, PFN1, PFN2, PGAM1, PGRMC1, PGRMC2, PHACTR4, PHAX, PHF3, PHGDH, PHKA1, PHLDB1, PICALM, PIH1D1, PIK3AP1, PIK3C2A, PIP4K2A, PIP4K2C, PKHD1L1, PKM, PKN2, PLAA, PLCB2, PLEC, PLEKHA1, PLEKHA2, PLEKHA5, PLEKHG3, PLEKHM1, PLEKHO2, PLIN3, PLRG1, PLS1, PLS3, PML, PMS1, PMS2, PNISR, PNN, POGK, POGZ, POLA1, POLD1, POLD3, POLDIP3, POLH, POLR2A, POLR2B, POLR3A, POM121C, POR, PPFIBP1, PPFIBP2, PPHLN1, PPIA, PPID, PPIL2, PPIL4, PPM1G, PPME1, PPP1CA, PPP1CB, PPP1R10, PPP1R12A, PPP1R13L, PPP1R18, PPP1R2, PPP2R3A, PPP2R5D, PPP4R3A, PPP4R3B, PPP6R1, PPP6R3, PPWD1, PRCC, PRDX1, PRDX4, PRDX6, PREB, PRIM2, PRKAB1, PRKAR2A, PRKDC, PRMT7, PRPF3, PRPF31, PRPF40A, PRPF8, PRR11, PRRC1, PRRC2A, PRRC2B, PRRC2C, PRUNE1, PSIP1, PSMC2, PSMD1, PSMD12, PSMD2, PSMD3, PSMD4, PSMD8, PSME1, PSME2, PSME3, PSME3IP1, PSPC1, PTBP1, PTK2, PTPN1, PTPN11, PTPN12, PTPN2, PTPN23, PTPN6, PUF60, PUM1, PUS7, PXN, PYGL, PYM1, QKI, QRICH1, QSER1, R3HCC1L, RAB11FIP1, RAB11FIP5, RAB29, RAB3GAP1, RAB3GAP2, RABL3, RABL6, RAD21, RAF1, RAI14, RALY, RAN, RANBP1, RANBP2, RANGAP1, RAPGEF6, RAPH1, RARS1, RASSF2, RASSF5, RASSF8, RAVER1, RB1, RBBP6, RBCK1, RBM10, RBM11, RBM12, RBM14, RBM17, RBM22, RBM25, RBM26, RBM27, RBM33, RBM39, RBM5, RBM6, RBMX, RC3H1, RCC2, RDX, RECQL, RECQL5, RELA, REPS1, REXO4, RFC1, RFC4, RFX1, RHEB, RHOT2, RIC8A, RICTOR, RIGI, RIPK1, RIPK2, RNF113A, RNF213, RNF214, RNMT, RP9, RPA1, RPAP2, RPAP3, RPL14, RPL15, RPL18A, RPL22, RPL24, RPL3, RPL4, RPL6, RPL7A, RPL9, RPLP0, RPLP2, RPRD2, RPS11, RPS2, RPS21, RPS23, RPS3A, RPS6KA1, RPS8, RPUSD2, RRAGA, RRBP1, RREB1, RRM2, RRP12, RRS1, RSBN1, RSBN1L, RSL1D1, RSRC2, RTCB, RTF1, RTF2, RTN3, RTN4, RUVBL1, S100A11, SACK1G, SAFB, SAGE1, SAMD9, SAP130, SAP30BP, SAR1A, SART1, SART3, SBNO1, SCAF1, SCAF11, SCAF4, SCFD1, SCML2, SCYL2, SCYL3, SDCBP, SEC16A, SEC22B, SEC23IP, SEC24A, SEC24B, SEC31A, SEH1L, SENP6, SERBP1, SERPINB12, SET, SETD2, SETX, SF1, SF3A1, SF3B1, SF3B2, SF3B3, SFPQ, SH3BP5L, SH3GL1, SH3KBP1, SH3PXD2B, SH3RF1, SHC1, SHROOM2, SHTN1, SIN3A, SIN3B, SIPA1, SIPA1L1, SIRT2, SIX4, SKA3, SLAIN2, SLC1A5, SLC22A11, SLC25A5, SLC30A6, SLC35A2, SLC3A2, SLC4A1AP, SLC4A7, SLK, SLTM, SLU7, SLX9, SMAP1, SMARCA4, SMARCA5, SMARCAD1, SMARCC1, SMARCC2, SMARCE1, SMC4, SMCHD1, SMCR8, SMG7, SMG8, SMG9, SMNDC1, SMPD4, SMTN, SNAP23, SNAP29, SND1, SNRNP200, SNRPA1, SNRPD1, SNRPD2, SNRPD3, SNRPG, SNW1, SNX1, SNX2, SNX4, SNX5, SNX6, SNX8, SNX9, SOAT1, SON, SOWAHC, SOX9, SPAG5, SPAG7, SPART, SPATS2L, SPC24, SPDL1, SPEG, SPEN, SPTAN1, SQSTM1, SRFBP1, SRGAP2, SRP54, SRP68, SRP72, SRPK2, SRPRA, SRRM1, SRRM2, SRSF11, SSB, SSH1, SSH3, SSRP1, ST13, STAM, STAM2, STAMBP, STAT1, STAT2, STAT3, STAT6, STAU1, STAU2, STBD1, STEAP3, STIM1, STIM2, STIP1, STK38, STK4, STMN1, STRAP, STRIP1, STRN, STRN3, STT3B, STX5, STXBP4, SUB1, SUGP1, SUGP2, SUGT1, SUMO1, SUPT16H, SUPT6H, SURF4, SURF6, SUSD1, SVIL, SWAP70, SYAP1, SYCE1, SYNCRIP, SYNE1, SYNJ1, SYNJ2, SYNPO, SYNRG, SYTL2, SZT2, TAB2, TACC1, TACC3, TADA3, TAF1, TAF15, TAF2, TAF3, TAF6, TAF7, TAF9, TAGLN, TAGLN2, TANC1, TANGO6, TARDBP, TARS1, TASOR, TASOR2, TBC1D15, TBC1D2, TBC1D2B, TBC1D5, TBC1D8, TBCB, TBCE, TCERG1, TCF20, TCHP, TCOF1, TCP1, TDP2, TEX10, TEX2, TEX264, TFCP2, TFDP1, TFE3, TFIP11, THOC2, THRAP3, THUMPD3, TIPRL, TJP1, TJP2, TK1, TKT, TLK2, TLN1, TMEM214, TMOD3, TMPO, TMSB10, TMSB4X, TMX1, TNIP1, TNRC6B, TNS3, TOGARAM2, TOMM34, TOP2A, TOR1AIP1, TOX4, TP53BP1, TP53BP2, TP53I11, TPD52, TPD52L2, TPM3, TPR, TPX2, TRAF5, TRIM21, TRIM25, TRIM28, TRIM33, TRIM56, TRIO, TRIP4, TRIP6, TRMT1L, TRMT5, TRMT6, TSC1, TSNAX, TTC1, TTC28, TTC4, TTC9C, TTF2, TTN, TUBA1B, TUBA1C, TUBA3E, TUBB, TWF1, TWF2, TXNDC9, TXNL1, TYMS, U2AF2, U2SURP, UBA1, UBA6, UBAP1, UBAP2, UBAP2L, UBC, UBE2M, UBE2O, UBFD1, UBIAD1, UBP1, UBR4, UBR5, UBXN4, UFD1, UIMC1, UNC13D, UNC45A, UPF1, UPF2, UPF3B, URI1, USO1, USP10, USP14, USP15, USP16, USP28, USP32, USP34, USP36, USP47, USP5, USP7, USP8, UTP14A, UTRN, VANGL2, VAPA, VAPB, VARS1, VASP, VBP1, VCL, VCP, VCPIP1, VDAC2, VEZF1, VIM, VMA12, VPS13C, VPS33A, VPS33B, VPS50, VPS72, VRK2, VTA1, WAC, WAPL, WARS1, WASF2, WASHC2C, WBP11, WDHD1, WDR33, WDR36, WDR43, WDR44, WDR55, WDR70, WIPI1, WIPI2, WIZ, WNK1, WNK2, WWOX, XAB2, XIAP, XIRP1, XIRP2, XPC, XPO5, XPO7, XRCC1, XRCC5, XRCC6, XRN1, XRN2, YAP1, YARS1, YBX3, YEATS2, YKT6, YLPM1, YTHDC2, YTHDF1, YTHDF2, YTHDF3, YWHAB, ZBTB21, ZBTB33, ZBTB35, ZBTB9, ZC2HC1A, ZC3H11A, ZC3H11B, ZC3H14, ZC3H15, ZC3H18, ZC3H4, ZC3H7A, ZCCHC8, ZDBF2, ZDHHC5, ZFR, ZFYVE16, ZGRF1, ZHX3, ZMYM1, ZMYND15, ZNF114, ZNF148, ZNF185, ZNF207, ZNF280C, ZNF281, ZNF384, ZNF451, ZNF512, ZNF516, ZNF532, ZNF598, ZNF608, ZNF609, ZNF638, ZNF830, ZRANB2, ZSCAN21, ZW10, ZXDB, ZYX

Column: mmc5.xlsx-CRBN-Prey; mmc5.xlsx-CRBN-PreyGene
Caption: Supplemental Table S5
Genes (39): ACACA, ACTB, AHNAK, ARNT, CCT8, CNOT12, COPS2, CORO1B, CRBN, EEF1A1, EEF1D, EFHD2, EPB41L3, FASN, FLNA, FLNC, GIGYF2, H3C1, HNRNPF, HSP90AB1, HSPA1A, HSPA5, HSPA8, KLHL11, KRT18, LGALS1, MCCC1, MTMR14, MYH9, NONO, PC, PCCA, PDLIM4, PRDX1, STK11, TMEM247, TOX4, TPR, VIM

Column: mmc5.xlsx-DCAF4-Prey; mmc5.xlsx-DCAF4-PreyGene
Caption: Supplemental Table S5
Genes (1559): AAK1, AARS1, AATF, ABCA12, ABCD3, ABCF1, ABCF2, ABCF3, ABHD14B, ABHD15, ABI1, ACACA, ACACB, ACIN1, ACOT1, ACTN1, ADAR, ADD3, ADNP, AFF4, AFG1L, AFG2A, AFG3L2, AGFG1, AHCTF1, AHCY, AHCYL1, AHCYL2, AHDC1, AHNAK, AHNAK2, AHSA1, AIP, AKAP1, AKAP12, AKAP8, ALDH18A1, ALDH3A2, ALMS1, ALYREF, AMPD2, ANAPC1, ANAPC4, ANK3, ANKDD1A, ANKHD1, ANKRD17, ANKRD52, ANKS1A, ANLN, ANP32E, ANXA1, ANXA2, AP3B1, AP3D1, APBB1, APC, API5, APOBEC3F, ARAP3, ARCN1, ARF3, ARFGAP1, ARFGAP2, ARFGAP3, ARFGEF2, ARFGEF3, ARGLU1, ARHGAP1, ARHGAP21, ARHGAP29, ARHGAP32, ARHGDIA, ARHGEF10, ARHGEF11, ARHGEF17, ARHGEF18, ARHGEF40, ARL6IP4, ARMCX3, ARPIN, ASAP1, ASCC3, ASNS, ASPSCR1, ATG2B, ATG3, ATP5F1A, ATP5F1B, ATP6V1A, ATP9B, ATXN2, ATXN2L, BAG2, BAG3, BAIAP2, BAZ1A, BAZ1B, BAZ2A, BAZ2B, BBX, BCAS3, BCCIP, BCL2L2, BCL9L, BEND3, BICC1, BIRC6, BLM, BLVRA, BMS1, BOD1L1, BOLA2, BOP1, BPTF, BRAP, BRD4, BRIP1, BUB1B, BUB3, BYSL, CACTIN, CACUL1, CACYBP, CAD, CALB2, CALD1, CALM3, CAMK4, CAMSAP1, CAMSAP2, CAP1, CAPN1, CAPZA1, CAPZB, CARMIL1, CARS1, CASC3, CASP4, CAST, CAVIN1, CBL, CBX3, CCAR1, CCAR2, CCDC124, CCDC174, CCDC25, CCDC28A, CCDC43, CCDC50, CCDC6, CCDC9, CCNK, CCNT1, CCSER2, CCT2, CCT3, CCT4, CCT5, CCT6A, CCT7, CCT8, CD2AP, CDC23, CDC27, CDC37, CDC5L, CDK1, CDK11B, CDK12, CDK2, CDK9, CDR2L, CDV3, CEBPZ, CELF1, CEMIP2, CENPC, CENPT, CEP128, CEP131, CEP170, CEP192, CEP350, CEP43, CEP44, CEP85, CEP95, CFDP1, CFL1, CHAMP1, CHD1, CHD3, CHD4, CHD6, CHD7, CHD8, CHERP, CHMP2B, CHMP4B, CHMP5, CHORDC1, CIAPIN1, CIC, CIP2A, CKAP5, CLASP2, CLCN7, CLIC1, CLINT1, CLMN, CLSPN, CLTC, CLUH, CMTR1, CNDP2, CNN2, CNN3, CNOT1, CNOT12, CNTNAP4, COIL, COL12A1, COMMD8, COPA, COPB1, COPB2, COPG1, COPG2, COPRS, COPS3, COPS5, COPS7A, COPS7B, COPZ1, COPZ2, CORO1B, CORO1C, CPEB4, CPNE3, CPSF3, CPSF6, CPSF7, CRACD, CRK, CRKL, CRNKL1, CROCC, CRYBG3, CSDE1, CSE1L, CSNK1E, CSNK2B, CSRP1, CSTB, CSTF2, CSTF2T, CTIF, CTNNA1, CTNNBL1, CTNND1, CTPS1, CTTN, CUL4A, CUX1, CWC15, CWC22, CWC27, CWF19L2, CYLD, CYTH4, DARS1, DBN1, DBNL, DCAF13, DCAF4, DCP1A, DCP1B, DCTN1, DCTN4, DDHD1, DDX1, DDX10, DDX17, DDX18, DDX19A, DDX20, DDX21, DDX27, DDX39A, DDX39B, DDX42, DDX43, DDX49, DDX5, DDX54, DDX6, DDX60L, DENND4C, DHCR7, DHRS2, DHX15, DHX29, DHX30, DHX36, DHX38, DHX57, DHX9, DIAPH1, DIAPH3, DICER1, DIDO1, DIP2A, DKC1, DLG1, DLG2, DLG5, DLGAP5, DMXL1, DNAAF2, DNAH17, DNAH8, DNAJB1, DNAJB6, DNAJC13, DNAJC7, DNAJC8, DNAJC9, DNM1L, DNMBP, DNMT1, DNTTIP2, DOK1, DPYSL2, DPYSL3, DPYSL4, DSG1, DSG2, DSP, DST, DTX3L, DUS2, DUT, DVL1, DVL2, DVL3, DYNC1H1, DYNC1I2, DYNC1LI1, DYNLL1, EBNA1BP2, ECD, ECPAS, EDC4, EDF1, EEF1A1, EEF1A2, EEF1B2, EEF1G, EEF2, EFHD2, EFTUD2, EHBP1, EHHADH, EHMT1, EIF2A, EIF2AK2, EIF2S1, EIF2S2, EIF3A, EIF3C, EIF3D, EIF3F, EIF3G, EIF4A1, EIF4B, EIF4ENIF1, EIF4G2, EIF4G3, EIF4H, EIF5, EIF5A, EIF5B, ELAVL1, ELF2, ELOA, ELOC, ELOVL5, ELP2, ELP4, EMD, EML4, EMSY, ENO1, ENO2, ENSA, ENTR1, EP400, EPB41, EPHA2, EPRS1, EPS15, EPS15L1, EPS8L2, ERBIN, ERC1, ERCC5, ERCC6L, ERH, ESF1, ESYT1, ETF1, EVPL, EWSR1, EXOC4, EXOSC10, EXOSC9, EZR, F8, FAM107B, FAM111A, FAM114A1, FAM114A2, FAM120A, FAM120C, FAM193A, FAM50A, FAM91A1, FARSB, FASN, FBF1, FBL, FBXO30, FCHO2, FEN1, FERMT2, FHL1, FHOD1, FIP1L1, FKBP3, FKBP4, FLII, FLNA, FLNB, FLNC, FLYWCH2, FMNL1, FN3KRP, FNBP4, FOXK1, FRY, FRYL, FSCN1, FTSJ3, FUBP1, FUBP3, FUS, FXR1, G3BP1, G6PD, GABPA, GAPDH, GAPVD1, GARRE1, GART, GATAD2A, GATAD2B, GCN1, GDI2, GEMIN5, GGA3, GIGYF1, GIGYF2, GLMN, GMPS, GNAO1, GNL2, GNL3, GON4L, GPATCH1, GPATCH4, GPATCH8, GPBP1, GPHN, GPKOW, GPN1, GPRIN1, GRSF1, GSDMD, GSDME, GSE1, GSPT1, GSTO1, GTF2A1, GTF2E1, GTF2E2, GTF2F1, GTF2F2, GTF3C1, GTF3C4, GTF3C5, GTPBP4, H1-0, H1-1, H1-10, H4C1, HACD3, HAT1, HAUS6, HBS1L, HCFC1, HDAC5, HDAC6, HDGF, HDGFL2, HDLBP, HEATR1, HELZ, HELZ2, HEXIM1, HGS, HINT1, HIVEP1, HIVEP2, HK1, HLCS, HMGB1, HMGXB4, HMMR, HNRNPA0, HNRNPA1, HNRNPA2B1, HNRNPA3, HNRNPAB, HNRNPC, HNRNPD, HNRNPDL, HNRNPF, HNRNPH1, HNRNPH2, HNRNPH3, HNRNPK, HNRNPL, HNRNPM, HNRNPR, HNRNPU, HNRNPUL1, HP1BP3, HS1BP3, HSD17B10, HSP90AA1, HSP90AB1, HSP90B1, HSPA1A, HSPA4, HSPA5, HSPA6, HSPA8, HSPA9, HSPB1, HSPD1, HSPH1, HTATSF1, HUWE1, IBTK, IDH1, IFI16, IFIT5, IFT172, IFT74, IGBP1, IGF2BP1, IGF2BP2, IGF2R, IK, IL18, ILF3, ILKAP, INPP5F, INTS12, IPO11, IPO4, IPO5, IPO7, IPO8, IPO9, IRAK1, IRF2BPL, ISG15, IST1, ISY1, ITGB1, ITSN2, IWS1, JMJD1C, JPT1, JUNB, JUP, KALRN, KANK2, KARS1, KATNA1, KDM3B, KEAP1, KHDRBS1, KHNYN, KHSRP, KIAA0232, KIAA1143, KIAA1217, KIAA1671, KIF11, KIF13B, KIF1B, KIF23, KIF2A, KIF3B, KIF4A, KIF5B, KIFBP, KIRREL1, KLC1, KNL1, KNOP1, KNTC1, KPNA3, KPNB1, KRI1, KRT18, KTN1, LARP1, LARP1B, LARP4, LARP7, LARS1, LAS1L, LASP1, LAT2, LBR, LCP1, LDHA, LDHB, LENG8, LGALS1, LIG3, LIMA1, LIMCH1, LIMD1, LIN54, LINGO4, LLGL1, LMNA, LOXHD1, LPIN1, LPIN2, LPIN3, LPP, LRCH1, LRRC7, LRRFIP1, LRTM3, LSG1, LSM14A, LSM14B, LTV1, LUC7L2, LUC7L3, LUZP1, LYPLA2, LZIC, LZTFL1, MACF1, MAGEA4, MAGEB2, MAGED1, MAGED2, MAGI1, MAGOHB, MAP1A, MAP1B, MAP2, MAP2K3, MAP3K20, MAP4, MAP4K4, MAP4K5, MAP7D3, MAPK3, MAPRE1, MAPRE2, MAPT, MARF1, MARK2, MARK4, MAST1, MASTL, MATR3, MAVS, MB21D2, MBNL1, MBNL2, MCAM, MCCC1, MCCC2, MCM3AP, MCM4, MCM6, MCRIP1, MDC1, MED1, MEF2D, MELK, MEPCE, METTL14, METTL3, MEX3A, MEX3D, MFAP1, MGA, MICAL3, MIDEAS, MIF, MIPOL1, MIS18BP1, MISP, MKI67, MKRN2, MLH1, MLLT1, MOV10, MPHOSPH10, MPRIP, MRE11, MRTFB, MSANTD2, MSH2, MSH6, MSN, MSRB3, MTA1, MTA2, MTDH, MTERF1, MTHFD1, MTR, MTUS1, MUC16, MUC5AC, MYBBP1A, MYH14, MYH6, MYH8, MYH9, MYL12B, MYLK, MYO6, MYO9B, N4BP1, N4BP2, NAA30, NAA35, NAA50, NACA, NACC1, NAMPT, NANP, NAP1L1, NAP1L4, NARS1, NASP, NAT10, NAV3, NBAS, NBN, NCAPG, NCAPH, NCK1, NCK2, NCKAP5L, NCOA7, NCOR1, NCOR2, NDRG1, NECAP1, NEDD4L, NEDD8, NEK9, NELFCD, NELFE, NEMF, NES, NEXN, NF1, NF2, NFAT5, NFATC1, NFKB2, NFKBIE, NFX1, NHLRC2, NIFK, NKRF, NMT1, NOB1, NOC3L, NOL10, NOL11, NOL6, NOL8, NOLC1, NONO, NOP14, NOP2, NOP53, NOP56, NOP58, NOSIP, NOXA1, NPAT, NPEPPS, NPLOC4, NPM1, NPM3, NR0B1, NR2C2, NR3C1, NRBF2, NSFL1C, NSRP1, NSUN2, NT5DC1, NUCKS1, NUCLEOLIN, NUDC, NUDCD2, NUDCD3, NUDT2, NUDT21, NUDT5, NUFIP2, NUMA1, NUMB, NUMBL, NUP133, NUP153, NUP160, NUP214, NUP37, NUP50, NUP62, NUP88, NUP98, NYNRIN, OASL, OCIAD1, OGA, OGT, OLA1, ORC2, OSBPL11, OTUD4, OXSR1, PA2G4, PABPC1, PABPC4, PABPC4L, PABPN1, PACS1, PAGE2, PAICS, PAIP1, PAK2, PALD1, PALLD, PALM2AKAP2, PAPOLA, PARD3, PARG, PARP1, PARP12, PARP14, PARP4, PATJ, PATL1, PC, PCBP1, PCBP2, PCCA, PCCB, PCF11, PCLO, PCM1, PCMT1, PCNA, PCNP, PDAP1, PDCD11, PDCD4, PDCD5, PDCL, PDIA3, PDIA6, PDLIM4, PDLIM5, PDLIM7, PDS5A, PEA15, PEAK1, PES1, PEX5, PFDN2, PFDN5, PFDN6, PFKFB2, PFKL, PGAM1, PGRMC2, PHACTR4, PHAX, PHB2, PHF3, PHLDB1, PHLDB2, PICALM, PIH1D1, PIK3AP1, PIK3C2A, PINX1, PIP4K2C, PKD1, PKM, PKN2, PKP2, PLA2G4A, PLAA, PLEC, PLEKHA1, PLEKHA5, PLEKHG3, PLIN3, PLRG1, PLS3, PLXNA2, PML, PMS2, PNISR, PNN, POGZ, POLD3, POLDIP3, POLH, POLR2A, POLR2B, PPFIBP1, PPIA, PPIB, PPID, PPIL4, PPM1G, PPME1, PPP1CA, PPP1CB, PPP1R10, PPP1R12A, PPP1R13B, PPP1R13L, PPP1R18, PPP1R2, PPP2R2A, PPP2R3A, PPP2R5D, PPP3CA, PPP4R1, PPP4R3A, PPP6R1, PPP6R3, PRCC, PRDX1, PRDX3, PRDX6, PREB, PREX1, PRKAB1, PRKDC, PRKRA, PRMT7, PRPF3, PRPF31, PRPF40A, PRPF8, PRRC2A, PRRC2B, PRRC2C, PSIP1, PSMD1, PSMD2, PSMD4, PSMD8, PSME2, PSME3, PSME3IP1, PSPC1, PTBP1, PTBP3, PTGES3, PTK2, PTK2B, PTPN11, PTPN12, PTPN13, PTPN2, PTPN23, PUF60, PUS7, PXN, PYCR1, PYM1, QKI, QRICH1, QSER1, R3HCC1L, R3HDM1, R3HDM2, RAB10, RAB11FIP1, RACK1, RAD18, RAD21, RAI14, RALY, RAN, RANBP2, RANGAP1, RAPGEF6, RAPH1, RARS1, RASSF8, RAVER1, RAVER2, RBBP4, RBBP6, RBBP7, RBFOX2, RBM10, RBM11, RBM12, RBM12B, RBM14, RBM17, RBM19, RBM22, RBM25, RBM26, RBM27, RBM28, RBM33, RBM39, RBM4, RBM47, RBM5, RBM6, RBM7, RBMS1, RBMS2, RBMS3, RBMX, RC3H1, RC3H2, RCC2, RDX, REC8, RECQL, RELA, RESF1, REXO4, RFC1, RFC4, RFX1, RIC8A, RIPK2, RLF, RNF113A, RNF114, RNF213, RNF214, RNMT, ROCK1, RPA1, RPAP3, RPL10, RPL11, RPL13, RPL13A, RPL14, RPL15, RPL17, RPL18, RPL18A, RPL19, RPL23, RPL23A, RPL24, RPL26, RPL27, RPL27A, RPL28, RPL3, RPL31, RPL4, RPL5, RPL6, RPL7, RPL7A, RPL8, RPLP2, RPN1, RPRD2, RPS10, RPS11, RPS14, RPS15A, RPS2, RPS23, RPS24, RPS27, RPS27A, RPS3, RPS3A, RPS4X, RPS6, RPS6KA1, RPS8, RPUSD2, RRBP1, RRM2, RRP12, RRP1B, RRS1, RSBN1, RSBN1L, RSL1D1, RSRC2, RTCB, RTF1, RTN4, RUVBL1, S100A11, SACK1G, SAFB, SAFB2, SAMD4A, SAMD4B, SAMD9, SAMD9L, SAP130, SAP30BP, SART1, SART3, SAV1, SBNO1, SCAF1, SCAF11, SCAF4, SCML2, SCRIB, SDAD1, SEC16A, SEC24B, SECISBP2, SECISBP2L, SENP6, SERBP1, SET, SETD2, SETX, SF1, SF3A1, SF3B1, SF3B2, SFPQ, SH3BP5L, SH3D19, SH3GL1, SH3KBP1, SH3PXD2B, SH3RF2, SHC1, SHROOM2, SHTN1, SIN3A, SIN3B, SIPA1L1, SIRT1, SIX4, SKA3, SLAIN2, SLC1A5, SLC25A3, SLC25A5, SLC25A6, SLC3A2, SLC4A1AP, SLC4A7, SLC7A5, SLK, SLTM, SLU7, SLX9, SMAP1, SMARCA4, SMARCA5, SMARCAD1, SMARCC2, SMARCE1, SMCHD1, SMCR8, SMG6, SMG8, SMG9, SMNDC1, SNAP23, SNAP29, SND1, SNRNP200, SNRPA1, SNRPC, SNRPD1, SNRPD2, SNRPD3, SNRPE, SNRPG, SNRPN, SNW1, SNX1, SNX2, SNX4, SNX5, SNX9, SON, SOWAHA, SOX9, SP100, SPAG5, SPAG7, SPART, SPATS2, SPATS2L, SPEF2, SPEG, SPEN, SPTAN1, SPTBN1, SPTBN4, SRFBP1, SRGAP2, SRP54, SRP68, SRP72, SRPK2, SRRM1, SRRM2, SRRT, SRSF1, SRSF10, SRSF11, SRSF6, SRSF7, SRSF9, SSB, SSH3, SSR4, SSRP1, ST13, STAG1, STAG2, STAM2, STAMBP, STARD9, STAT1, STAT2, STAT3, STAU1, STAU2, STEAP3, STIP1, STK38, STK4, STMN1, STRAP, STRBP, STRIP1, STRN3, SUB1, SUGP1, SUGP2, SUGT1, SUMO1, SUPT16H, SURF4, SURF6, SWAP70, SYNCRIP, SYNE1, SYNE2, SYNJ1, SYNJ2, SYNPO, SZT2, TAB2, TACC1, TACC2, TAF1, TAF15, TAF2, TAF3, TAF6, TAF7, TAF9, TAGLN2, TANC1, TANC2, TANGO6, TAOK3, TARDBP, TARS1, TASOR, TASOR2, TBC1D15, TBC1D5, TBC1D8, TBKBP1, TCERG1, TCF20, TCHP, TCOF1, TCP1, TDP2, TDRD3, TENT4B, TEX10, TEX2, TFCP2, TFIP11, THOC2, THRAP3, THUMPD3, TIPRL, TJP1, TJP2, TLN1, TMEM33, TMOD3, TMPO, TMSB4X, TNIP1, TNPO1, TNPO2, TNRC6A, TNRC6B, TNRC6C, TNS3, TOGARAM1, TOM1, TOMM34, TOP2A, TOP2B, TOP3B, TOR1AIP1, TOX4, TP53BP1, TP53BP2, TPD52, TPM3, TPR, TPX2, TRA2B, TRIM25, TRIM26, TRIM28, TRIM33, TRIM56, TRIO, TRIP12, TRIP4, TRIP6, TRMT112, TRMT1L, TRMT5, TRMT6, TRO, TSC1, TSN, TSPYL2, TSR1, TTC1, TTC27, TTC28, TTC31, TTC4, TTC9C, TTF2, TTN, TUBA1B, TUBA1C, TUBA3E, TUBB, TUBB2B, TUBB3, TUBB6, TUFM, TUT4, TUT7, TWF1, TWF2, TXN, TXNDC12, TXNDC9, TXNL1, TYMS, U2AF2, U2SURP, UBA1, UBA3, UBAP2, UBAP2L, UBE2M, UBE2O, UBE2V1, UBP1, UBR5, UBXN1, UBXN7, UFD1, UIMC1, UNC45A, UPF1, UPF2, URI1, USP10, USP13, USP14, USP15, USP16, USP28, USP34, USP36, USP47, USP5, USP54, USP7, USP9X, UTP14A, UTP20, UTRN, VANGL1, VARS1, VASP, VAT1, VBP1, VCP, VCPIP1, VDAC1, VDAC2, VEZF1, VIM, VPS13C, VPS33A, VPS72, VRK2, VTA1, WAC, WAPL, WARS1, WASF2, WASHC2C, WASHC4, WBP11, WDHD1, WDR3, WDR33, WDR36, WDR43, WDR44, WDR55, WDR70, WIPI1, WIPI2, WNK1, WRNIP1, WWOX, XAB2, XIAP, XPC, XPO5, XRCC5, XRCC6, XRN1, XRN2, YAP1, YARS1, YBX1, YBX3, YEATS2, YKT6, YLPM1, YTHDC1, YTHDC2, YTHDF1, YTHDF2, YTHDF3, YWHAB, YWHAE, ZBTB10, ZBTB21, ZBTB33, ZC2HC1A, ZC3H11A, ZC3H13, ZC3H14, ZC3H15, ZC3H18, ZC3H4, ZC3H7A, ZC3H7B, ZC3HAV1, ZCCHC17, ZCCHC3, ZCCHC7, ZCCHC8, ZDBF2, ZFC3H1, ZFP36L1, ZFR, ZFYVE16, ZGRF1, ZHX3, ZMYM1, ZMYM4, ZNF148, ZNF185, ZNF207, ZNF280C, ZNF281, ZNF318, ZNF326, ZNF384, ZNF451, ZNF516, ZNF532, ZNF598, ZNF609, ZNF621, ZNF622, ZNF638, ZNF644, ZNF687, ZRANB2, ZYX

Column: mmc5.xlsx-DCAF5-Prey; mmc5.xlsx-DCAF5-PreyGene
Caption: Supplemental Table S5
Genes (64): ABCA2, ACACA, AHNAK, BCL9L, CCDC6, CCT2, CCT8, CEP170B, CFL1, CORO1B, CTNNA1, DCAF5, DDR1, DDX39B, DDX6, DNAJC17, EEF1A1, FLNA, H2AC11, H2BC18, H3C1, H4C1, HAS1, HMMR, HNRNPF, HNRNPL, HSP90AB1, HSPA8, KIAA1671, KPNB1, KRABD2, KRT18, LENG8, LGALS1, MCCC1, MYH9, NASP, NEDD4L, NONO, OSBPL1A, OSBPL9, PARP10, PC, PCCA, PDLIM4, PKM, POU2F2, PRDX1, RABL6, RANBP2, ROBO2, RPS26, SFPQ, SLC25A5, SLC3A2, SLTM, SON, SRSF11, TCP1, TPR, UBC, USP24, USP5, XPO1

Column: mmc5.xlsx-DCAF6-Prey; mmc5.xlsx-DCAF6-PreyGene
Caption: Supplemental Table S5
Genes (434): AAK1, ABCA12, ABCA2, ABCF1, ACACA, ACACB, ACOT1, ACTN1, ACTN3, ADAMTS8, AHNAK, AHNAK2, AHSA1, AIP, AKAP17A, ANAPC1, ANKDD1A, ANKRD12, ANXA1, ANXA2, APBB1, APOBEC3D, ARF3, ARFGAP1, ARHGAP23, ARHGAP36, ARHGEF16, ARID3A, ARL6IP4, ARPIN, ASCC3, ATP5F1A, BAG3, BAIAP2, BCAR3, BLMH, BOLA2, BPNT1, BUB1B, CACNA1D, CACYBP, CALD1, CAMSAP2, CAND1, CAP1, CAPZB, CARMIL1, CCDC25, CCNJL, CCT2, CCT5, CCT6A, CCT8, CD2AP, CDC37, CDV3, CECR2, CFL1, CHAMP1, CHORDC1, CIAPIN1, CIP2A, CKAP5, CLINT1, CNN2, CNOT12, CNTN2, COPG2, COPS2, COPS5, COPS7A, COPS7B, COPZ1, CORO1B, CPSF3, CRK, CRKL, CROCC, CSDE1, CSE1L, CSRP1, CSTF2, CTNNA1, CTPS1, CTSC, CTTN, CUL4A, DBNL, DCAF6, DCD, DDA1, DDB1, DDX10, DDX39B, DDX3X, DDX41, DDX5, DEK, DHX15, DHX16, DHX9, DNAJB1, DNAJC7, DNMT1, DPYSL2, DPYSL3, DSG1, DSG4, DSP, DVL2, DVL3, EDC4, EEF1A1, EEF1D, EEF2, EFHD2, EIF2A, EIF2S1, EIF3J, EIF4A1, EIF4B, EIF4G2, EIF4H, EIF5, EIF5A, ELOA, ELP4, ENO1, ESF1, EZR, FAM81A, FAM91A1, FASN, FEN1, FKBP4, FLNA, FLNC, FTSJ3, GAPDH, GCN1, GLMN, GLS, GNL2, GOLGA4, GRK2, GSDME, GSE1, GTF2A1, H1-0, H1-10, H1-2, H1-4, H2BC15, H3-4, H4C1, HBS1L, HCFC1, HDAC5, HDAC6, HEBP1, HLCS, HNRNPA1, HNRNPA2B1, HNRNPA3, HNRNPD, HNRNPF, HNRNPK, HNRNPL, HNRNPM, HNRNPR, HNRNPU, HS1BP3, HSP90AA1, HSP90AB1, HSPA1A, HSPA4, HSPA5, HSPA6, HSPA8, HSPB1, HSPH1, IFFO1, IFI16, IFIT5, IFT172, IFT74, IGBP1, ILF3, ISG15, JMJD1C, JPT1, JUP, KAT6A, KIF4A, KIFBP, KNOP1, KPLCE, KPNA3, KPRP, KRT18, KRTAP10-11, KRTAP16-1, KRTAP24-1, KRTAP3-2, KRTAP3-3, KRTAP4-4, KRTAP4-8, LARP1, LARS1, LASP1, LGALS1, LGALS3, LGALS7, LIMA1, LPP, LRRC15, LUC7L2, LYG2, MAGEA4, MAGED2, MAP2, MAP4, MCCC1, MIF, MIS18A, MRE11, MRTFB, MTO1, MUC5AC, MYH14, MYH9, MYO1B, NACA, NANP, NAP1L1, NASP, NAT10, NCK1, NCOR1, NEDD8, NELFCD, NES, NFRKB, NOB1, NOC3L, NOL10, NONO, NOP14, NOP2, NPM1, NSFL1C, NUCLEOLIN, NUDC, NUDCD2, NUDCD3, NUDT21, NUMB, NUMBL, NUP214, NWD1, OSBPL9, PABPC1, PABPC4, PAGE2, PAICS, PALLD, PALM2AKAP2, PAPOLB, PC, PCBP1, PCBP2, PCCA, PCCB, PCNP, PDAP1, PDIA3, PDIA6, PDLIM4, PDLIM5, PEA15, PES1, PFDN2, PFDN4, PFDN5, PFDN6, PFN2, PHAX, PI4KA, PIH1D1, PKM, PLEC, PLIN3, PNN, PPIA, PPID, PPP1R13L, PPP1R9B, PPP2R2A, PPP5C, PRDX1, PRDX3, PRDX4, PRDX6, PREX1, PRMT7, PRR5L, PRSS35, PSMD4, PXN, RAI14, RALY, RAN, RANGAP1, RBM11, RBMX, RC3H1, RCC2, RNPS1, RPAP3, RPL10, RPL15, RPL24, RPL6, RPS2, RPS8, RRP12, RSL1D1, RTEL1, RTN4, RUVBL1, S100A7, S100A8, S100A9, SAFB, SAP30BP, SEC16A, SERBP1, SET, SF1, SF3B2, SFPQ, SKIC2, SLC25A5, SLTM, SLX9, SMAP1, SNAP29, SNRPD1, SNW1, SNX1, SON, SP140L, SQOR, SRGAP2, SRP14, SRP68, SRSF11, SRSF7, SSH3, ST13, STAT1, STAT2, STAT3, STIP1, STK11, STK38, STK38L, STMN1, STRAP, SUGT1, SURF6, SWAP70, TAGLN2, TCOF1, TCP1, TDP2, THOC2, THRAP3, TIPRL, TLE2, TLN1, TMSB10, TMSB4X, TOMM34, TOX4, TPM3, TRIM11, TRIM67, TRIP6, TTC1, TTC4, TTC9C, TUBA1B, TUBA1C, TUBB, TUBB3, TXN, TXNL1, TXNRD1, UBA1, UBC, UBR4, UBXN7, UFD1, UNC45A, USP14, USP15, USP24, USP28, USP9Y, UTP14A, VBP1, VCPIP1, VDAC2, VIM, VPS16, WDFY4, WDR36, WDR43, WDR44, WIPI2, XIRP1, XRN1, YKT6, YLPM1, YWHAB, ZBTB33, ZBTB35, ZCCHC17, ZFR, ZFYVE16, ZNF185, ZNF280C, ZNF532
